Paper: PMC8671562
Source: Rummagene, which extracts columns of genes from supplementary tables. Genes are given as human symbols even where the study used another organism, and not in the table's order.

Column: 42003_2021_2931_MOESM6_ESM.xlsx-Sheet1-Enriched_genes_per_cluster_selected_among_those_expressed_in_at_least_10_of_the_cells_belonging_to_each_cluster_and_with_a_log_fold_change_0_1
Caption: to the canonical cluster in the AS dataset (Fig. 3b, c and Supplementary Fig. **4**)  Supplementary Data 4
Genes (1466): AAK1 ABLIM1 ABRACL ACAA2 ACADM ACAP2 ACAT1 ACAT2 ACOT7 ACP5 ACTL6A ACTR10 ACTR2 ACTR3 ACYP1 ADAM10 ADAR ADD3 ADGRE5 ADH5 ADI1 ADRM1 ADSL AFF1 AFF4 AGTRAP AHCY AHNAK AHR AIFM1 AK2 AKAP11 AKAP13 AKAP9 AKIRIN2 AKR1A1 AKR1B1 ALG5 ANAPC11 ANAPC15 ANKRD11 ANKRD12 ANKRD36C ANKRD39 ANKRD44 ANP32A ANP32E ANTXR2 ANXA1 ANXA11 ANXA2 ANXA5 ANXA6 AP1G1 AP1M1 AP2S1 APBB1IP APIP APMAP APOBEC3B APOBEC3C APOBEC3G APOL6 AQP3 ARHGAP11A ARHGAP45 ARHGEF3 ARHGEF6 ARID2 ARL4A ARL4C ARL6IP1 ARL6IP4 ARPC1B ARPC5 ARRB2 ASCC3 ASF1B ASH1L ASPM ASXL2 ATAD2 ATAD5 ATF7IP ATG3 ATIC ATM ATOX1 ATP1B3 ATP2A3 ATP2B1 ATP2B4 ATP5F1A ATP5F1B ATP5F1C ATP5F1D ATP5F1E ATP5IF1 ATP5MC1 ATP5MC3 ATP5ME ATP5MF ATP5MJ ATP5MK ATP5PB ATP5PD ATP5PF ATP6V0B ATP6V1F ATP8A1 ATP8B2 ATP9B ATRX ATXN10 AURKA AURKAIP1 AURKB B4GALT1 BACC1 BACH1 BAK1 BANF1 BATF BAZ2A BCAP31 BCCIP BCL11B BCL2 BCL2L12 BIRC5 BIRC6 BLOC1S1 BLOC1S2 BLTP1 BOLA3 BPTF BRCA1 BRIX1 BST2 BTBD2 BUB1 BUD31 BZW1 C12orf57 C12orf75 C1D C1QBP CACYBP CALM3 CALR CAMK4 CAND1 CANX CAP1 CAPG CAPNS1 CARD16 CARHSP1 CASP1 CASP8 CBLB CBR1 CBR3 CBX3 CBX5 CCDC107 CCDC124 CCDC141 CCDC167 CCDC34 CCL4 CCL5 CCNA2 CCNB1 CCNB2 CCNE2 CCNL1 CCPG1 CCR4 CCR6 CCR7 CCT2 CCT3 CCT4 CCT5 CCT6A CCT7 CCT8 CD164 CD27 CD28 CD320 CD46 CD53 CD55 CD58 CD6 CD69 CD70 CD82 CD84 CD8A CD8B CDC123 CDC14A CDC20 CDC25B CDC45 CDC50A CDC6 CDCA2 CDCA3 CDCA4 CDCA5 CDCA7 CDCA8 CDK1 CDK2 CDK2AP2 CDK4 CDKN2A CDKN2D CDKN3 CELF2 CEMIP2 CENPE CENPF CENPH CENPK CENPM CENPN CENPP CENPU CENPW CENPX CEP350 CEP55 CFAP20 CFLAR CHAF1B CHCHD1 CHCHD3 CHCHD5 CHD1 CHD2 CHD3 CHD4 CHD8 CHEK1 CHMP2A CHRAC1 CHST12 CIAO2A CIAO2B CIAPIN1 CISD1 CISD2 CKAP2 CKAP2L CKAP5 CKLF CKS1B CKS2 CLEC2B CLEC2D CLIC3 CLSPN CLTA CLTC CMC1 CMC2 CMTM6 CNN2 CNOT6L CNST CNTRL COA3 COMMD4 COMMD8 COPE COPS3 COPS6 COPZ1 CORO1B COTL1 COX17 COX20 COX5A COX7B CPSF6 CREBBP CREBRF CRIP1 CRIP2 CRTC3 CRY1 CSGALNACT1 CSNK2B CST7 CSTF2 CTDSPL2 CTLA4 CTNNAL1 CTPS1 CTSB CTSC CTSH CTSW CXCR3 CXCR6 CYB5B CYB5R3 CYC1 CYLD CYP20A1 CYRIB CYTH1 DBI DBNL DCPS DCTN2 DCTN3 DCTPP1 DCXR DDB2 DDHD1 DDOST DDT DDX17 DDX39A DDX3X DDX6 DECR1 DEK DENND2D DEPDC1B DERA DGCR6L DGKE DGUOK DHFR DHRS4L2 DIAPH1 DIAPH3 DIP2A DLD DLGAP5 DMAC1 DMTF1 DNAJA1 DNAJB1 DNAJB14 DNAJC15 DNAJC8 DNAJC9 DNMT1 DNPH1 DOCK10 DOCK11 DOCK8 DOK2 DPM2 DPP3 DPY30 DPYD DSN1 DTL DTYMK DUSP1 DUSP2 DUSP23 DUSP4 DUT DYNC1H1 DYNC2I2 DYNLL1 DYNLRB1 E2F2 EBNA1BP2 EBP ECH1 ECHS1 EDEM3 EFCAB14 EFTUD2 EHMT1 EIF1AY EIF2B1 EIF2S1 EIF2S2 EIF3A EIF3B EIF3E EIF3L EIF4A3 EIF4B EIF4E2 EIF4EBP1 EIF5A EIF6 ELOB ELOC EMB EMC9 EML4 ENSA ENTPD1 ENTPD4 ENY2 EP300 EPB41 ERAL1 ERCC1 ERG28 ERH ERI1 ESCO2 ESYT1 ETFA ETFB ETHE1 ETNK1 ETS1 EWSR1 EXOSC8 EXOSC9 EZH2 F2R F5 FABP5 FAM111A FAM111B FAM13B FAM174C FAM32A FAM53B FANCG FANCI FARSB FAS FBXO34 FBXO5 FDFT1 FDPS FEN1 FH FHIP2A FIBP FKBP1A FKBP3 FLNA FMNL1 FNBP1 FOXO1 FOXP3 FRG1 FRYL FUNDC2 FURIN FUS FYB1 G3BP1 G6PD GALK1 GALM GATA3 GBP2 GBP5 GCHFR GDI2 GGCT GGH GHITM GIMAP4 GIMAP7 GINS2 GLG1 GLIPR2 GLRX GLRX3 GMNN GMPS GNAI2 GNAI3 GNAS GNG5 GNL2 GOLGA4 GOLGB1 GOT2 GPAA1 GPCPD1 GPI GPN3 GPR183 GPR25 GPR65 GPRIN3 GRK2 GSTO1 GSTP1 GTF2A2 GTF3C6 GTSE1 GUSB GYG1 GZMA GZMB GZMH GZMK GZMM H1-10 H1-2 H1-3 H1-4 H1-5 H2AC11 H2AC17 H2AJ H2AX H2AZ1 H2AZ2 H3C2 H3C3 HADH HADHA HADHB HARS1 HAT1 HAUS1 HAUS4 HCFC1R1 HDAC1 HDAC2 HDIP1 HECTD1 HELB HELLS HELZ HERC1 HIKESHI HINT2 HIRIP3 HJURP HLA-DMA HLA-DPA1 HLA-DPB1 HLA-DQA1 HLA-DQA2 HLA-DQB1 HLA-DRA HLA-DRB1 HLA-DRB5 HMGA1 HMGB2 HMGB3 HMMR HNRNPAB HNRNPD HNRNPF HNRNPM HNRNPR HNRNPU HNRNPUL1 HP1BP3 HPGD HPRT1 HSBP1 HSD17B10 HSP90B1 HSPA5 HSPD1 HSPE1 HUWE1 ICAM2 IDH2 IDH3G IDS IFI27L1 IFI27L2 IFI6 IFNAR2 IFT25 IKZF2 IKZF3 IL10RA IL10RB IL2RA IL2RG IL6R IL6ST IL7R ILF2 ILK IMMT IMPDH2 INO80E INPP5D INSIG1 IQGAP1 IQGAP2 ISG15 ISG20 ISOC2 ITGA4 ITGAE ITGAL ITGB1 ITGB1BP1 ITGB3 ITGB3BP ITK ITPA ITPR2 ITSN2 IVNS1ABP JAK3 JMJD1C JOSD2 JPT1 JUN JUND KANSL1 KAT6A KAT6B KDM5A KDM6A KDSR KGD4 KIF11 KIF15 KIF20B KIF22 KIF23 KIF2C KIF4A KIFC1 KLF12 KLRB1 KMT2A KNL1 KNSTRN KPNA2 KXD1 LAG3 LAIR2 LAMTOR1 LAMTOR2 LAP3 LAYN LBR LCOR LDLRAD4 LEF1 LGALS1 LGALS3 LGALS9 LIG1 LIMS1 LITAF LMAN2 LMNA LMNB1 LNPEP LONP2 LPP LRBA LRR1 LRRC59 LRRFIP1 LSM2 LSM3 LSM4 LSM5 LSM6 LSM7 LUC7L2 LYAR LYPLA1 LYRM4 MACF1 MACROH2A1 MAD2L1 MAD2L2 MAF MAGOH MAGOHB MAL MAN1A2 MAP2K2 MAP3K4 MAP4K1 MAPKAPK2 MAST4 MBNL1 MBNL2 MCM10 MCM2 MCM3 MCM4 MCM5 MCM6 MCM7 MCTS1 MDH1 MDM4 MEA1 MED30 MELK METAP2 METTL26 MGAT4A MGST3 MIA3 MICOS10 MIEN1 MIF4GD MIS18A MKI67 MLH1 MMADHC MND1 MON2 MORC3 MPC1 MPC2 MPG MPST MRPL11 MRPL13 MRPL14 MRPL16 MRPL17 MRPL21 MRPL22 MRPL27 MRPL28 MRPL32 MRPL34 MRPL37 MRPL4 MRPL41 MRPL51 MRPL52 MRPL57 MRPL58 MRPS11 MRPS12 MRPS14 MRPS15 MRPS16 MRPS18C MRPS23 MRPS24 MRPS26 MRPS33 MRPS34 MSN MT-ND6 MT1E MT1F MT1X MT2A MTCH2 MTFR2 MTHFD1 MTHFD2 MTHFS MTLN MTX1 MX1 MXD3 MXD4 MYADM MYCBP MYCBP2 MYL6B MYO1F MYO1G MYO5A MYO9B MZT1 MZT2A MZT2B N4BP2L2 NAA38 NABP1 NABP2 NASP NAXE NCAPD2 NCAPD3 NCAPG NCAPG2 NCAPH NCAPH2 NCF1 NCKAP1L NCOA3 NDC80 NDUFA1 NDUFA10 NDUFA12 NDUFA13 NDUFA2 NDUFA3 NDUFA6 NDUFA9 NDUFAB1 NDUFAF3 NDUFB1 NDUFB10 NDUFB2 NDUFB3 NDUFB5 NDUFB6 NDUFB7 NDUFB9 NDUFC1 NDUFS2 NDUFS3 NDUFS6 NDUFS8 NDUFV2 NEDD8 NEIL3 NELFCD NELFE NELL2 NFAT5 NFKBIA NFKBIZ NHP2 NIBAN1 NICOL1 NINJ1 NINJ2 NIPBL NKG7 NKTR NLRC3 NLRP1 NME2 NMRK1 NOP10 NOSIP NPC1 NPEPPS NPTN NQO2 NR4A2 NRM NSD1 NSF NSL1 NUBP1 NUCB2 NUCKS1 NUDC NUDCD2 NUDT1 NUDT15 NUDT21 NUDT5 NUF2 NUFIP2 NUP37 NUP98 NUSAP1 NUTF2 OAS1 OGA OGT OIP5 ORC6 ORMDL2 OSBPL8 OSER1 OSTC OSTF1 OVCA2 OXCT1 P2RY8 P4HB PA2G4 PAFAH1B1 PAFAH1B3 PAG1 PAICS PARK7 PARP1 PARP14 PARP15 PARP4 PARP8 PARVG PASK PAXX PBDC1 PBXIP1 PCIF1 PCK2 PCLAF PCM1 PCMT1 PCNA PCSK7 PDAP1 PDCD1 PDCD10 PDCD5 PDCD6IP PDE3B PDE4B PDE4D PDHA1 PDHB PDIA6 PDLIM7 PECR PELI1 PFDN1 PFKL PGAM1 PGD PGM2L1 PHB1 PHC3 PHF19 PHF3 PHF5A PHTF2 PIAS1 PIK3IP1 PIK3R1 PIK3R5 PIN1 PIN4 PJA2 PKMYT1 PLAAT4 PLEC PLEKHJ1 PLGRKT PLK1 PLP2 PLPBP PLSCR3 PMAIP1 PMVK PNKD POC1A POLD1 POLDIP2 POLE3 POLR2A POLR2E POLR2F POLR2G POLR2H POLR2J POLR2K POLR2L POLR3K POMP POP5 POP7 PPA1 PPIE PPIF PPIH PPM1G PPP1CA PPP1R10 PPP1R12A PPP1R15A PPP1R18 PPP1R7 PPP2R5C PPP4C PPP5C PPP6R1 PQBP1 PRC1 PRDM1 PRDM2 PRDX1 PRDX2 PRDX3 PRDX4 PRDX5 PRELID1 PRF1 PRIM1 PRKCH PRKDC PRMT2 PRPF19 PRPF8 PRPS1 PRPS2 PRPSAP1 PRRC2C PSMA3 PSMA4 PSMA5 PSMA6 PSMB1 PSMB10 PSMB2 PSMB3 PSMB6 PSMB7 PSMB8 PSMB9 PSMC1 PSMC2 PSMC3 PSMC4 PSMC5 PSMD1 PSMD11 PSMD13 PSMD14 PSMD2 PSMD4 PSMD6 PSMD7 PSMD8 PSMD9 PSME2 PSMG1 PSMG2 PSMG3 PTBP1 PTBP3 PTGER2 PTGER4 PTP4A2 PTPN22 PTPN7 PTPRC PTS PTTG1 PUF60 PUM1 PUM2 PYCARD PYHIN1 RAB11A RAB11FIP1 RAB1B RAB3GAP1 RAB5C RAB8A RAB8B RABGAP1L RABIF RABL6 RACGAP1 RAD21 RAD23A RAD51AP1 RAD51C RANBP1 RANBP2 RANGRF RAPGEF1 RASA1 RASAL3 RASGRP1 RASGRP2 RBBP4 RBBP7 RBBP8 RBIS RBM17 RBM23 RBM25 RBM38 RBM39 RBM42 RBM8A RBX1 REEP4 RER1 RESF1 RFC2 RFC4 RFC5 RGCC RGS1 RHEB RIC8A RICTOR RIF1 RIPOR2 RLF RNASEH2A RNASEH2B RNASEH2C RNASET2 RNF111 RNF125 RNF149 RNF167 RNF19A RNF213 RNH1 RNPEPL1 RNPS1 ROCK1 ROMO1 RORA RORC RPA1 RPA2 RPA3 RPL17 RPL22L1 RPL23 RPL26L1 RPL27A RPL36A RPL38 RPL39L RPN1 RPS19BP1 RPS2 RPS21 RPS27L RPS6KA5 RRM1 RRM2 RRP7A RSRP1 RTF2 RTKN2 RTRAF RUNX1 RUNX3 RUVBL2 S1PR1 S1PR4 SACM1L SAE1 SAMD3 SAMHD1 SASH3 SAT1 SCAF11 SCAND1 SCCPDH SCP2 SDF2L1 SDHB SEC11A SEC11C SEC13 SEC61B SEC61G SELENOH SELENOW SEM1 SENP6 SERINC1 SERINC5 SERP1 SERPINB1 SESN3 SET SETX SF3B1 SF3B4 SF3B6 SFPQ SGMS1 SGO1 SGO2 SGTB SH3BGRL SHCBP1 SHKBP1 SHMT1 SHMT2 SIRPG SIT1 SIVA1 SKA1 SKA2 SKA3 SKAP1 SKIC8 SLA2 SLAMF1 SLBP SLC12A6 SLC25A11 SLC25A5 SLC2A3 SLC35B1 SLC38A1 SLC38A2 SLC43A3 SLC4A7 SLFN12L SLFN5 SLIRP SLTM SMARCA2 SMARCA5 SMARCB1 SMC1A SMC2 SMC3 SMC4 SMC5 SMCHD1 SMG1 SMS SNAPIN SNRK SNRNP25 SNRNP40 SNRNP70 SNRPA SNRPA1 SNRPB SNRPB2 SNRPC SNRPD1 SNRPD3 SNRPE SNRPF SNRPG SNW1 SNX5 SORL1 SPAG5 SPC24 SPC25 SPCS2 SPCS3 SPDL1 SPN SPTAN1 SPTBN1 SQOR SRA1 SREK1IP1 SRI SRP19 SRP9 SRPRA SRRT SRSF10 SRSF11 SRSF2 SRSF3 SSH2 SSNA1 SSRP1 ST6GAL1 STAM STAT1 STAT3 STIM1 STIP1 STK10 STK17B STK38 STK4 STMN1 STMP1 STN1 STOML2 STX11 STX16 SUCLG1 SUMO3 SUPT16H SYNCRIP SYNE1 SYNE2 SYNRG SYTL1 SYTL3 TACC3 TADA3 TAF9 TAGLN2 TALDO1 TAOK1 TAP1 TAPBP TBC1D14 TBC1D4 TBCB TBL1XR1 TC2N TCEA1 TCF12 TCF19 TCF7 TCP1 TENT5C TEX30 TFDP1 TGIF1 TGOLN2 THEMIS THOC6 THOC7 TIFA TIGIT TIMCC TIMELESS TIMM10 TIMM17A TIMM17B TIMM8B TIMP1 TIPARP TIPIN TK1 TLK1 TLN1 TM9SF2 TMED3 TMED5 TMEM106C TMEM109 TMEM126A TMEM126B TMEM14A TMEM14B TMEM167A TMEM258 TMPO TMX1 TNFAIP3 TNFAIP8 TNFRSF18 TNFRSF1B TNFRSF25 TNFRSF4 TNRC6B TOMM22 TOMM5 TOP2A TP53INP1 TPGS2 TPI1 TPM4 TPP2 TPRKB TPX2 TRANK1 TRAP1 TRAPPC1 TRAPPC2L TRIM28 TRIP12 TRIP13 TRIR TRMT112 TRNAU1AP TROAP TRPM7 TSEN15 TSLIG1 TTC14 TTC17 TTF2 TTN TUBA1A TUBA1B TUBA1C TUBA4A TUBB TUBB4B TUBG1 TUFM TULP4 TWF2 TXN TXN2 TXNDC17 TYMS U2AF2 UBALD2 UBE2A UBE2C UBE2E3 UBE2L3 UBE2L6 UBE2N UBE2T UBE2V1 UBE2V2 UBR2 UBR5 UBXN7 UCHL3 UCHL5 UFD1 UHMK1 UHRF1 UQCC2 UQCC3 UQCRC1 UQCRC2 UQCRFS1 UQCRHL UQCRQ UROD USB1 USF2 USP1 USP15 USP33 USP34 USP48 UTRN VAMP5 VAMP8 VBP1 VCP VCPIP1 VDAC1 VDAC2 VDAC3 VPS13C VPS29 VRK1 VTI1A WASHC3 WDR1 WDR11 WDR54 WDR76 WIPF1 WNK1 XPO1 XRCC5 XRN1 YBX1 YEATS4 YIF1A YIF1B YWHAE YWHAQ ZC3H12D ZC3HAV1 ZCRB1 ZDHHC12 ZDHHC20 ZFC3H1 ZFP36L1 ZFP36L2 ZMYM2 ZNF292 ZNF706 ZNRD2 ZWINT ZZEF1

Column: 42003_2021_2931_MOESM11_ESM.xlsx-Fig2h-Gene
Caption: scTCR-seq datasets included in this study are deposited in ArrayExpress with the accession code E-MTAB-10**9**  Supplementary Data 9
Genes (10): CMPK2 IFI44L IFI6 IFIT1 IFIT3 ISG15 LAMP3 LY6E MX1 OAS1

Column: 42003_2021_2931_MOESM11_ESM.xlsx-Fig6c-Gene
Caption: scTCR-seq datasets included in this study are deposited in ArrayExpress with the accession code E-MTAB-10**9**  Supplementary Data 9
Genes (13): ATG101 BAX CD38 CIAO2A CNN2 DENND2D GZMA HAVCR2 IL10 MAF MZB1 RNF213 TNFRSF1B

Column: 42003_2021_2931_MOESM4_ESM.xlsx-AS_SF_DGE_v_PB-Enriched_genes_per_cluster_selected_among_those_expressed_in_at_least_5_of_the_cells_belonging_to_each_cluster_and_with_a_log_fold_change_0_1
Caption: two groups, of which 366 were enriched in SF (Fig. 4a and Supplementary Data **2**)  Supplementary Data 2
Genes (389): ABLIM1 ACAA2 ACAP1 ACP5 ACTN4 ADGRE5 AGTRAP AKIP1 AKIRIN2 ANTXR2 ANXA1 ANXA2 APOBEC3C APOBEC3G ARF5 ARHGAP9 ARL6IP5 ARPC1B ARPC2 ARPC3 ARPC5 ATP1B1 ATP5F1B ATP5IF1 ATP5MC3 BATF BBLN BST2 BTG1 BTG3 CACYBP CALM3 CAP1 CAPG CAPN2 CAPZB CARD16 CARHSP1 CASP1 CBLB CCL5 CCNH CCR4 CCR6 CCR7 CCR8 CD177 CD2 CD27 CD4 CD44 CD53 CD55 CD58 CD63 CD7 CD74 CD79B CD99 CDC25B CFAP20 CFL1 CHMP2A CHMP5 CKLF CLIC1 CMTM6 COMT COPE COPZ1 CORO1A CORO1B COX5A COX8A COXFA4 CST3 CST7 CTLA4 CTSA CTSB CTSC CXCR3 CXCR6 CYBC1 DBI DCXR DDIT4 DNPH1 DRAP1 DUSP1 DUSP4 DYNLRB1 EEIG1 EIF2AK2 EIF4B EMP3 ENO1 ENTPD1 EPSTI1 ETHE1 FAS FCER1G FIBP FIS1 FKBP1A FOS FOXP3 FRMD4B G3BP2 GABARAP GABARAPL1 GADD45A GBP1 GBP2 GBP5 GCHFR GIMAP7 GLIPR2 GLRX GNG2 GNG5 GPI GTF3C6 GZMA GZMK GZMM HCLS1 HCST HERC5 HIGD2A HINT2 HLA-DMA HLA-DPA1 HLA-DPB1 HLA-DQA1 HLA-DQA2 HLA-DRA HLA-DRB1 HLA-DRB5 HM13 HMGB2 HMGN2 HNRNPA3 HPRT1 HS3ST3B1 HSH2D HSPA1A HTATIP2 IAH1 ICAM2 ICOS IDH2 IFI16 IFI27L2 IFI35 IFI44 IFI44L IFI6 IFITM1 IFITM2 IFITM3 IFT25 IGFLR1 IKZF3 IL1R2 IL2RA IL2RB IL32 IL7R IQGAP1 IRF7 ISG15 ISG20 ITGB2 JAKMIP1 JOSD2 JPT1 KAT2B KLF2 KLF6 LAIR2 LAP3 LAYN LCK LCP2 LDHA LDLRAP1 LEF1 LGALS1 LGALS3 LGALS9 LITAF LMNA LPAR6 LSP1 LY6E LYST MAGEH1 MAL MAP4K1 MAPKAPK3 MBP MGAT4A MIF MRPS6 MT-ND4 MT1E MT1F MT1X MT2A MTHFD2 MVP MX1 MX2 MYADM MYL12A MYL12B MYL6 MYL6B NAMPT NAPA NCF4 NCR3 NDUFV2 NFKBIA NFKBIZ NICOL1 NINJ2 NOP10 NOP53 NR4A1 NT5C NUCB1 NUDT5 OAS1 OAS2 OAS3 OASL OPTN PARK7 PARP9 PASK PCK2 PDE4B PELI1 PGAM1 PGK1 PGM2L1 PHF11 PHF20 PHLDA1 PHTF2 PIK3IP1 PIM1 PIM2 PKM PLK3 PLP2 PLSCR1 PMAIP1 PMCH POLD4 POMP PPM1G PPP1CA PPP1R15A PPP1R18 PPP2R5C PRDX1 PRDX3 PRDX4 PRDX5 PRF1 PRKAR1B PSAP PSMA4 PSMB1 PSMB10 PSMB3 PSMB6 PSMB8 PSMB9 PSMD8 PSME2 PTPRC PTTG1 PYCARD RAB11A RAB11FIP1 RAB1B RABAC1 RAC2 RASGRP2 RBCK1 RBX1 REEP5 REXO2 RGS1 RGS10 RHOA RHOF RNASET2 RNF213 RPL36A RPL38 RPS27L RTKN2 S100A11 S100A6 S1PR1 SAMD9 SAMD9L SASH3 SAT1 SCAND1 SEC11C SELENOM SERPINB1 SESN3 SH2D1A SH2D2A SH3GLB1 SHISA5 SIRPG SIT1 SMIM12 SOD1 SP100 SP110 SPATS2L SRGN STAT1 STAT3 STING1 STIP1 STK17B STMN1 STN1 SUB1 SUMO1 SUMO2 SURF4 SYNE2 TADA3 TAGLN2 TAP1 TBC1D4 TBCB TCF7 TENT5C TIGIT TIMP1 TLE5 TMED9 TMEM134 TMEM50A TMEM59 TNFRSF18 TNFRSF1B TNFRSF4 TPI1 TPM3 TPP1 TRADD TRAPPC1 TRAT1 TRIM22 TUBA1A TUBA1B TUBA1C TUBB TUBB4B TXN TXNDC17 TXNIP TYMP UBB UBE2L3 UBE2L6 UCP2 UGP2 USP18 VAMP5 VAMP8 WASHC3 WDR1 XAF1 ZBP1 ZFP36L2

Column: 42003_2021_2931_MOESM8_ESM.xls-Data_File_S7_enriched_bc_top5_m-Gene
Caption: (whose product is the glycosyl-phosphatidylinositol anchored glycoproteins NB1), SIRPG (encoding SIRPβ2), and the alarmins S100A**6**  Supplementary Data 6
Genes (231): ACP5 ACTB AGTRAP ALOX5AP ANKRD12 ANXA1 ANXA2 APOBEC3C ARID4B ARID5B ARPC1B ATP5F1B ATP5F1C ATP5F1E BCL11B BST2 BTG1 CACYBP CALM3 CAP1 CAPG CARD16 CBX3 CCL5 CCNB2 CCNI CCR6 CCR7 CD177 CD247 CD27 CD5 CD53 CD55 CD6 CD7 CD99 CEMIP2 CFAP95 CLEC2B CLIC1 CMTM7 CNOT6L COX5A CREM CRIP1 CRYBG1 CTLA4 CTSB CTSC CXCR6 CYLD DDX17 DDX3X DGKE DNAAF4 DNPH1 EEF1A1 EEF1D EIF1AY EIF4A2 EML4 EMP3 ENO1 ERAP2 FABP5 FCER1G FKBP5 FTH1 FXYD2 FYB1 FYN GAPDH GBP5 GIMAP7 GNG8 GSTO1 GZMA GZMK H1-4 H4C3 HCST HERC5 HLA-DRB5 HMGB2 HMGN2 HSPA1A IAH1 ICAM2 ID3 IFT25 IGFLR1 IL32 IL6ST IQGAP2 ITM2A IVNS1ABP JAK3 JTB JUNB KLF6 KLRB1 LAIR2 LEF1 LGALS1 LGALS3 LMNA LSP1 MAL MBP MCM5 MDH1 MPHOSPH8 MT-ATP6 MT-ATP8 MT-CO2 MT-CO3 MT-CYB MT-ND1 MT-ND2 MT-ND3 MT-ND4 MT-ND4L MT-ND5 MT-ND6 MT1E MT2A MVP MX2 MYL12A MYL6 MYO1G NCR3 NFKBIZ NKG7 NKTR NOP53 NR3C1 NSD3 PAG1 PASK PDE3B PELI1 PGAM1 PGK1 PIK3R1 PKM PLAAT4 PMCH PPP1R2 PPP2R5C PRKAR1B PRKCH PRRC2C PSMD8 PTPRCAP PTTG1 RAP1A RASGRP1 REEP5 RHOA RILPL2 RNASET2 RNF149 RNF19A RNF213 RPL10A RPL13 RPL13A RPL21 RPL23A RPL27A RPL3 RPL9 RPS16 RPS19 RPS2 RPS25 RPS27 RPS3A RPS4X RPS4Y1 RPS6 RPS9 RSBN1 RSRP1 RTKN2 S100A10 S100A11 S100A4 S100A6 SARAF SEC11A SERPINE2 SESN3 SHMT2 SIRPG SLC25A5 SLC2A3 SMAP2 SMCHD1 SNX5 SOX4 STK17B STK4 STMN1 SYNE2 SYTL3 TAGLN2 TIMP1 TMBIM6 TNFRSF18 TNFRSF4 TPI1 TPR TPT1 TUBA1A TUBA1B TUBA1C TUBB TUBB4B TXN TYMS UBB UBC UCP2 VAMP5 VIM WASHC3 WNK1 ZFP36L2
